Source: Rummagene, which extracts columns of genes from supplementary tables. Genes are given as human symbols even where the study used another organism, and not in the table's order.

Genes (40): ABCA10 ABCA7 ABCA8 ABCA9 ABCB6 ABCC12 ABCC4 ABCC5 ABCC9 ABCF2 AFG3L2 AK6 ASCC3 ATP8A1 ATP9A CCT2 CCT4 CCT6B CCT7 CCT8 CFTR CHD1 CHD2 CHD3 CLPX DDX17 DDX39A DDX52 EIF4A3 G3BP1 KIF1C KIF20A KIF2C RAD50 RUVBL2 SMC2 SMC4 SRCAP TRAP1 YME1L1
Column: medi-105-e50860-s001.xlsx-Sheet1-Table_S1_A_toal_of_416_ATP_hydrolysis-related_genes_obtained_from_the_Molecular_Signatures_Database

Genes (42): ABCA13 ABCB8 ABCC2 ABCG2 AFG2A ATP8B3 CHD4 CLU DDX1 DDX10 DDX11 DDX19B DDX20 DDX3X DDX42 DDX5 DDX53 DDX6 DHX15 DHX36 DHX38 DHX8 DHX9 DMC1 DNA2 DNAH2 DNAH5 DNAH6 DNAH8 DQX1 GPN1 HELQ HFM1 KATNA1 KIF12 KIF18B KIF19 KIF3A NLRP3 SHOC1 SWSAP1 TDRD9
Column: medi-105-e50860-s001.xlsx-Sheet1-Unnamed_1

Genes (42): ABCA1 ABCA2 ABCA3 ABCB10 ABCB7 ABCD1 ABCD2 ABCF1 ACIN1 AK9 ATAD3C ATP10B ATP11A ATP11B ATP13A2 CCT5 DDX46 DHX30 DNAH10 DNAH12 DNAH9 DYNC1H1 EIF4A1 EIF4A2 ERCC2 ERCC3 ERCC6 KIF13B KIF1B KIF21B KIF23 KIF6 MDN1 MORC2 NLRP1 RAD54L2 RHOBTB3 SMC5 SMCHD1 SNRNP200 TOR1A VWA8
Column: medi-105-e50860-s001.xlsx-Sheet1-Unnamed_2

Genes (38): ABCA12 ABCA4 ABCA5 ABCA6 ABCB9 AFG1L ALPL ATAD2 ATP11C ATP2C1 CDC6 CHD5 DDX25 DDX51 HSP90AA1 HSP90AB1 HSPA1A HSPA1B HSPA1L HSPA2 HSPA5 HSPA6 HSPA8 HSPA9 HSPD1 KIF26A MCM9 MLH3 MORC3 MTREX OLA1 RIGI SMC1B TOR1B TOR2A VPS4A VPS4B XRCC6
Column: medi-105-e50860-s001.xlsx-Sheet1-Unnamed_3

Genes (40): ABCB5 ABCC1 ABCC6 ATP13A5 ATP1A1 ATP1A2 ATP2C2 ATP6V1G1 ATP9B DRC11L FIGNL2 GET3 IGHMBP2 KIF22 KIF25 KIF2A KIF3C KIF5A KIF5B KIF5C KIF7 KIFC1 MCM2 MCM3 MCM4 MCM5 MCM6 MCM7 MLH1 MOV10 MSH2 MYH3 MYH4 MYH8 MYO18A MYO1E MYO9B NAIP NLRP10 NUBP1
Column: medi-105-e50860-s001.xlsx-Sheet1-Unnamed_4

Genes (39): ABCB1 ABCB4 ATP12A ATP1A3 ATP1A4 ATP2A1 ATP2A2 ATP2A3 ATP2B1 ATP2B2 ATP2B3 ATP2B4 ATP4A ATP5F1A ATP5F1B ATP5F1C ATP6V1A ATP6V1G2 ATP6V1H ATP7A ATP7B ATP8A2 ATP8B1 CHD1L DDX41 DDX47 HSPA14 KIF14 NSF NVL ORC1 ORC4 PEX1 PEX6 PFN2 PMS1 PMS2 RSF1 RTEL1
Column: medi-105-e50860-s001.xlsx-Sheet1-Unnamed_5

Genes (41): ABCF3 ATAD2B ATAD3A ATF7IP ATP13A1 ATRX CHD7 DDX19A DDX24 DDX27 DDX28 DDX4 DDX43 DDX49 DDX56 DDX60 DHX29 DHX32 DHX33 DNAH3 DNAH7 ERCC6L FIGN INO80 KIF15 KIF16B KIF1A KIF20B KIF21A KIF27 MOV10L1 PSMC1 PSMC2 PSMC3 PSMC4 PSMC5 PSMC6 SMARCAD1 TOR4A TWNK WRNIP1
Column: medi-105-e50860-s001.xlsx-Sheet1-Unnamed_6

Genes (40): ABCD3 ABCD4 ABCE1 ABCG1 ABCG4 ABCG5 ABCG8 ATP10A ATP10D ATP8B2 BCS1L BLM CARNS1 CHD8 CHTF18 DDX31 DDX55 DHX35 DHX37 FANCM FIGNL1 IFIH1 KIF13A KIF17 KIF9 RAD51 RAD51B RAD51D RECQL RFC1 RFC2 RFC3 RFC4 RFC5 RNF213 SKIC2 SPAST TOR3A UPF1 YTHDC2
Column: medi-105-e50860-s001.xlsx-Sheet1-Unnamed_7

Genes (38): ABCC8 AFG2B ATAD5 ATP13A3 ATP8B4 C10orf88 CCT3 CHD9 CLPB COQ8B DDX39B DDX50 DDX54 DDX59 DHX34 DHX40 DHX58 DRC11 DYNC2H1 HSP90B1 HSPA13 KATNAL2 KIF18A LONP2 MORC4 MYO19 PIF1 SMC1A SPG7 SRP54 SRPRA SUPV3L1 TAP1 TAP2 TCP1 VCP WRN XRCC5
Column: medi-105-e50860-s001.xlsx-Sheet1-Unnamed_8

Genes (41): ABCB11 ABCC10 ABCC11 ABCC3 AQR ATAD1 ATAD3B ATP13A4 BRIP1 BTAF1 CCT6A CHD6 DDX18 DDX21 DDX23 DDX3Y DDX60L DHX16 DHX57 DNAH11 FBH1 HELB KATNAL1 KIF2B KIF3B KIFC2 LONP1 MCM8 NAV1 NAV2 NAV3 NTPCR RAD54L RECQL4 RECQL5 RUVBL1 SLFN11 SMARCA5 SMC3 TDRD12 TRIP13
Column: medi-105-e50860-s001.xlsx-Sheet1-Unnamed_9

Genes (173): ABCA6 ABCA8 ABCA9 ABCB4 ABCB6 ABCC1 ABCC4 ABCC5 ABCC6 ABCD1 ABCE1 ABCF2 ABCF3 ABCG8 ACIN1 AFG2A AFG2B AK6 AK9 ALPL ATAD3A ATAD3B ATAD5 ATP11A ATP13A1 ATP13A2 ATP2B1 ATP2C1 ATP5F1C ATP7A ATP8A2 ATP8B2 ATP9B BLM C10orf88 CCT2 CCT3 CCT4 CCT5 CCT6A CCT6B CCT7 CCT8 CDC6 CHD4 CHD7 CHTF18 CLPX DDX1 DDX10 DDX11 DDX18 DDX19A DDX20 DDX21 DDX23 DDX27 DDX31 DDX39A DDX3X DDX41 DDX43 DDX46 DDX49 DDX50 DDX51 DDX52 DDX55 DDX56 DHX15 DHX30 DHX32 DHX34 DHX35 DHX37 DHX57 DHX58 DHX8 DHX9 DNA2 DNAH10 DYNC1H1 DYNC2H1 EIF4A3 ERCC2 ERCC3 ERCC6L FBH1 FIGN FIGNL1 FIGNL2 GPN1 HFM1 HSP90AA1 HSP90AB1 HSPA13 HSPA14 HSPA5 HSPA6 HSPA8 HSPD1 KATNA1 KIF14 KIF15 KIF18A KIF18B KIF20A KIF20B KIF21A KIF22 KIF23 KIF2A KIF2C KIF3A KIF3C KIF5B KIFC1 LONP1 MCM2 MCM3 MCM4 MCM5 MCM6 MCM7 MCM8 MLH1 MORC2 MOV10 MSH2 MYO19 MYO1E NVL OLA1 ORC1 ORC4 PFN2 PIF1 PMS1 PSMC3 PSMC4 PSMC5 PSMC6 RAD51 RAD51D RAD54L RECQL4 RECQL5 RFC2 RFC4 RFC5 RUVBL1 RUVBL2 SLFN11 SMARCA5 SMARCAD1 SMC1A SMC1B SMC2 SMC4 SNRNP200 SPAST SUPV3L1 TCP1 TOR2A TOR4A TRIP13 TWNK VCP VWA8 WRN XRCC5 XRCC6 YME1L1
Column: medi-105-e50860-s002.xlsx-Table_S2_revised-gene

Paper: PMC13619228
